Paper: PMC12137574
Source: Rummagene, which extracts columns of genes from supplementary tables. Genes are given as human symbols even where the study used another organism, and not in the table's order.

Column: 41598_2025_4710_MOESM1_ESM.pdf-132-Gene
Genes (16): IER3 AP3B2 MMP27 PNMA2 COL19A1 NGEF OLAH TSLP SCN2A TNFAIP6 GAPDH PGA5 LIX1 HPRT1 CD177 CYP26B1
